Paper: PMC8773153
Source: Rummagene, which extracts columns of genes from supplementary tables. Genes are given as human symbols even where the study used another organism, and not in the table's order.

Column: biomedicines-10-00082.nxml--DNA_Repair_Pathway
Caption: in the BRCA1 and BRCA2 genes and may be germline or somatic mutations [21] (**Table 1**)  Critical factors implicated in the repair of cisplatin-induced DNA damageHomologous recombination repair (HRR)BRCA2CDK12EMSYPTENRAD51CNucleotide excision repair (NER)DDB2XPAXPB/ERCC3XPCXPD/ERCC2XPG/ERCC5Mismatch repair (MMR)MLH3MSH2MSH3MSH6PMS1PMS2Non-homologous end-joining (NHEJ)Base excision repair (BER)PolβUNGXRCC1
Genes (16): BRCA2, CDK12, DDB2, EMSY, MLH3, MSH2, MSH3, MSH6, PMS1, PMS2, PTEN, RAD51C, UNG, XPA, XPC, XRCC1
